Paper: PMC4823029
Gene lists read by software from the paper's tables and supplementary files (Rummagene). Names were converted to human gene symbols, whatever the organism studied; row order is not kept.

Column: oncotarget-07-2201.nxml--Genes
Caption: (RT) was performed using the First Strand cDNA Synthesis Kit (Thermo Scientific, catalog no: K**1**)  The sequences of gene primers used for RT-PCR and real-time PCRGATA4WT1SOX9GDNFSCFBMP4FSHRARACTBGLI3GAPDH
Genes (11): GATA4, GDNF, ACTB, AR, BMP4, GLI3, SOX9, GAPDH, FSHR, WT1, KITLG
